Paper: PMC6960374
Gene lists read by software from the paper's tables and supplementary files (Rummagene). Names were converted to human gene symbols, whatever the organism studied; row order is not kept.

Column: nihms-1533642.nxml--Gene_Name; nihms-1533642.pdf-1-Gene_Name
Caption: We tested each gene for associations with recurrence-free survival (RFS) (**Table 1**)  Recurrence-free survival scores of mesenchymal-like metabolic genesUGDHVKORC1GNSATP6V0D1CSGALNACT2PPAP2AMMEGALNT10MAN1A1HAS2PPAP2B
Genes (11): ATP6V0D1, CSGALNACT2, GALNT10, GNS, HAS2, MAN1A1, MME, PLPP1, PLPP3, UGDH, VKORC1
